Paper: PMC10011479
Source: Rummagene, which extracts columns of genes from supplementary tables. Genes are given as human symbols even where the study used another organism, and not in the table's order.

Column: fonc-13-1070505.nxml--Parameter2
Caption: (TT – time from implant to explant) and the initial latency time (LT) ( **Table 4A, B**)  Association of the metabolic-associated markers with the kinetics of tumor growthMCT4GLSACCFASCPT1ACD31B. Association with LT (latency time)
Genes (5): STK11, CPT1A, FAS, PECAM1, GLS
